Source: Rummagene, which extracts columns of genes from supplementary tables. Genes are given as human symbols even where the study used another organism, and not in the table's order.

Genes (19): FAU, HTR1E, PSMD1, RPS13, RPS15, RPS16, RPS17, RPS18, RPS19, RPS20, RPS21, RPS23, RPS24, RPS25, RPS26, RPS27, RPS28, RPS29, RPS5
Column: sc4c01961_si_001.pdf-0-Unnamed_0

Paper: PMC11304399
